Paper: PMC6536992
Source: Rummagene, which extracts columns of genes from supplementary tables. Genes are given as human symbols even where the study used another organism, and not in the table's order.

Column: CAM4-8-2429-s002.docx-1-Gene
Caption: tissue. The clinical and pathological characteristics of these patients are summarized in Supplementary Table **S1**  Click here for additional data file
Genes (16): BCL2L13 API5 ANAPC10 DNAJC19 DBF4B MRPS12 MECP2 SMC3 ANAPC1 ATR KDM6A CHEK2 ZNF585A MLLT10 MITD1 SKP2

Column: CAM4-8-2429-s001.xlsx-Supplementary_table_2-Unnamed_1
Caption: whose PSI was upregulated and 525 AS events whose PSI was downregulated (Supplementary Table **S2**)  Click here for additional data file
Genes (474): PLEKHM1 ABI1 CMC2 BLVRB ZSCAN29 SGO1 EIF4E2 PSMC5 PSMA5 NQO1 BRMS1 NUMB TRMT2A EGLN1 RAD18 GAPVD1 TNFRSF12A SHISA5 UBR5 MRPS12 WAC ATG7 SENP5 DICER1 MAP4K3 NOL11 GGCX NUP54 MOSPD1 PUM2 HMCES ADD1 TSSC4 ANAPC1 MGLL DPY19L3 SENP2 TP53BP1 MOK PLCB4 SYNE1 PPP2R3C TXNDC11 UFC1 TRMT2B PPIL2 MELK CDC42BPA TRMU CHD2 PATL1 PAQR3 MTOR CTBP2 UNKL ZFAND3 ECT2 MORC4 HAUS2 GALNT10 SMPDL3A NOP16 KHDRBS1 FASTKD1 ARMC10 PARP4 KIAA1191 ETHE1 MTHFD2L ATG3 STK39 CTDP1 IFT80 CCT6A RNF44 REPS1 AGPAT3 UNC119 ZBTB24 CCND3 SETD5 USF2 IDH3G MYNN SMG5 MRPL2 ZNRD2 IFNGR2 VRK3 PHF3 TMEM126B NOL9 EIF1AX FAM24B ARHGAP18 HECTD1 COPB2 FAM168B NBPF10 STX4 SLC35F2 WDR89 API5 KIF20A FHL1 TMEM106C TMEM141 SMAD4 CAP2 ITGB1BP1 CPSF2 GLRX3 PRELID3B FANCD2 GDAP2 PIP4K2A OAZ1 ATE1 CDK5RAP2 LIN37 POLR1B MRPS10 PSMB3 ECHDC1 METTL3 NUBP2 CD47 HNRNPAB XIAP TTI2 ELL2 BCL2L13 TOP3B ORC2 MED6 NAB2 RPL7L1 CHORDC1 CYBC1 ANKRD27 PYCR1 FANCG UBN1 GSTA4 PLEKHJ1 TOLLIP PIAS1 DPP7 GRAMD1A EHMT1 TBCE LUC7L TXNL4A POLDIP3 UBE3B PACC1 SLC35G2 SLC33A1 NQO2 ANAPC10 AKT2 METTL23 NTMT1 RFK SRSF7 ZZZ3 HNRNPR SMC5 TRMT6 LTAP1 ATF2 HARS2 CDK13 HM13 KDM1A JMJD8 PRXL2C AAGAB PTK2 DBF4B APP ZC3H14 PAK4 RTF2 GNB1 MATR3 DNAJB2 PSMA4 FXYD5 SMN1 UBE2W PDCD2L DGUOK HNRNPC KLHDC3 PAFAH1B1 TBC1D20 SRPK2 PSMG1 IPO7 DIP2B ASCC1 TBCA GPD1L PRKX RACGAP1 DPCD RO60 MYG1 DEPDC1 BMAL2 TRAPPC11 KLHL5 RMP64 ITGAV EIF2S2 HIKESHI LSM14A YIF1B ZCCHC10 LIAS UBE2J2 MET PPP4R1 SLMAP RBM19 ZNF585A EXO1 HAUS1 TMEM68 ZNF326 IMMT TXNRD1 RELL2 AVL9 ELP2 NAP1L1 MITD1 KANSL2 DYRK1A ANLN PRDM4 GPD2 SGCE GUCD1 CANT1 SPIDR PFKM SCHIP1 CCDC7 UBA2 MTRR APRT CAMSAP2 AHCTF1 SLC25A3 PPP4R3B SREBF1 NEURL4 MBNL1 KTN1 PRKRA ZFYVE27 NEDD4 CAMTA1 CNOT9 PLEC FPGS RPL17-C18orf32 SMC3 PHF14 USP3 FLNB MAPK1IP1L LZTFL1 DRAM2 VDAC3 COPS3 SRP19 RALY TCEAL8 AURKA MARK3 CTNND1 REXO2 XRN1 PDHA1 ALKBH6 INTS13 GEMIN7 ZNF800 WSB1 MPZL1 TMEM33 TRAF3 GTF3A UBE3A ALDH3A2 ARMC8 SNAPC5 HNRNPH1 SKP2 PCNX4 AUP1 ERRFI1 ENTPD6 HSPA14 PNISR KNSTRN SEC22B NABP1 POMT1 MCM4 NDUFB6 CHMP2B ZNF283 MAPKAP1 FNBP1 RHOC UQCRH PSMD9 MECP2 ARHGEF11 SMU1 POGZ VPS72 ZEB2 INPP5F NIPA2 RBM42 CYB561D2 GDI2 UBA6 PRC1 ELF2 AGO2 TCOF1 BPTF TDG PARPBP CCDC90B BTRC YME1L1 AMD1 MLEC PARL TM9SF3 ABCB7 CNOT2 ZNF749 TNIP1 IGF2BP2 VTI1A SMIM7 AK2 NUSAP1 BANF1 TRAPPC10 GFM2 ATP5F1C LRIF1 ACSL3 ABHD5 CUL4A PRPSAP2 UBE4A PRRC2C EIF3H FHIP1B YES1 PTPMT1 PGAM5 FAM135A CDC50A TTL SETMAR AGFG1 RIF1 TRIM35 SPDL1 MRPL33 NCSTN PAXX STRN ENTPD4 SMURF1 ADGRE5 CCDC186 ZFAND6 EEF1B2 ATR CTSL ZFAND2B ZC3H7A STEAP1 RAP1B PARD3 EMP3 RPL24 PSMD14 FAM219B FANCI ATXN1 DNAJC24 FRYL KDM6A NDUFA12 PTGES3 METTL2B DAZAP1 ZNF638 QPCT RELCH SNF8 ATP5MF LONP2 HTATSF1 PI4KB DNM1L GART TCTN1 NGLY1 AKR1A1 PTP4A2 TAX1BP3 PHLDB2 ADRM1 GIPC1 RTL8A ATP2A2 MLLT10 GOLGA4 ATP5PO NR2C1 LYAR UBAP2 CDC42SE2 TNPO1 JMJD1C MCRIP1 NDUFAF2 FBXL19 PHIP IMPA1 LARS1 EIF4A2 MED31 GZF1 NSD1 HSPA9 ELOVL5 TCEAL9 SLC25A32 VPS26C PIP5K1A CRYZ FLNA PSPH DDIT3 CHEK2 DFFA TACC2 FMNL2 ALKBH2 CCPG1 DNAJC19 IFTAP WDR33 PCID2 HIPK3 TIPARP RABEP1 ATOSB PPHLN1
